Source: Rummagene, which extracts columns of genes from supplementary tables. Genes are given as human symbols even where the study used another organism, and not in the table's order.

Genes (561): SHB CD93 PPP1R15B SPARC CCNI AKAP6 USP22 SCMH1 SREBF1 PDPN PACSIN2 MIMS2 IGSF3 MSN PRDX4 LAPTM4B WWTR1 MICAL1 SLC6A6 KIRREL1 NRP2 SFRP1 RPL9 RGS16 FKTN SNCAIP ROBO3 PPT1 ESRRG RNF213 GPM6B CDK6 PLXNA3 MLLT11 CHGB RADIL USH1G BEX1 CNIH2 GRID2IP RGL4 GPR162 STMN3 THBS1 CLDN1 SRGAP1 SEZ6L2 CR2 IGFBPL1 DIAPH2 GLUL CLDN11 TACSTD2 MYRIP RPL39 ZNF418 YPEL2 NUPR1 ATP1B3 SFXN3 PRELP UBA52 TCF4 RPS13 MEGF10 SLC44A3 FMNL2 SELENOP SPTAN1 SNRPE EYA1 TBX18 ACTA2 TP53 HLA-A GSTA4 TSPAN5 SH3BP5 LEF1 POU3F2 PBX4 DCT MYL6 SBSPON DAAM1 RNF208 TP53INP1 NFYC TSHR RASD1 MFSD2A RPL36A COL9A2 S100A6 RPL5 TSC1 LAMC1 NMNAT2 FOXO6 RPS11 SYT1 STXBP1 HPCAL4 NDUFS5 ZNF154 RHBDL2 GTF3C4 TMEM132B FLNA MACF1 TBX5 LRRC42 TMEM158 ZNF79 EIF2S3 PGM1 STX3 SERINC4 KIF1B ADIPOR1 CCDC144A CENPV TSEN15 SYP RPS6KA5 CYB5R1 COMTD1 CDH23 RPS27A ZNF684 RPRML RPS23 SLC8A3 B9D1 SOX11 MYCL TMPRSS3 SORBS2 ZNF703 GOLGA8A MAPRE2 GRAMD4 RBP1 CNTN2 EIF2S3B COX20 DIPK1B CETP KCNQ4 ARHGAP44 RPL37 PLXNA2 ATP1A1 XBP1 PAPSS1 PTPRK ABL2 ANXA5 GMPS PLAAT3 GPR78 KCNMB1 BMI1 ST6GAL2 CLPTM1L EMD DOK6 TMEM94 NQO2 MRPL50 RNF7 UNC119 ZC3H11A DDC TMSB4X EVC2 CDH11 KIDINS220 ELAVL4 KCNQ2 RBM3 EVC TENM1 RABIF FYB1 ANKRD6 DLG3 MEST OR2A4 RPH3A SHROOM2 SPRR3 KIF26A CECR2 DBX1 NECAP1 NR4A2 INPP5F CXCR4 GSE1 PCDH9 CITED2 CYP4F2 TFDP2 LAX1 GRM8 NEO1 ZNF462 PHGDH IRF2BPL PDLIM3 SEPTIN10 MYOCD PTPRZ1 ELP1 RGL1 SCHIP1 HSP90B1 ATP2B4 MT1E ZMPSTE24 PRLR PNRC1 MRAP2 MRLN KRABD1 IDUA MYCBP RREB1 PLEKHF2 CHRM3 SEPTIN3 TBL1X TRPM3 PAIP2B NFIB PRKAR2B LRRC38 ST18 SOX2 KLHL12 PIP4K2A ZFR2 GALNT17 STAT2 TMEM81 KITLG ATOH1 HSD11B2 TP53I11 CHI3L1 TRIT1 DSCAM EXO5 B2M NRXN2 NUDT15 NEUROD2 STK16 ADAMTS18 TLE1 PCSK2 CDC42EP4 BMP8A TEX28 NRARP DACH1 TSPAN9 KLF13 ZBTB40 NRN1 UBB PKD1 FBXO44 ZFP69B CRYBG3 GAB1 ADCY1 TMEM183A RBM38 RPS4X RPS3A SDC2 SLC37A2 RPS28 LYRM9 KCNIP4 DPYSL4 MANF SCG5 CRIP2 ADGRG1 HOXD10 TGFB2 ZBTB18 KCNA1 PLEKHG5 SEMA6A CMIP UXT DAPK2 NFASC MTSS1 KCTD12 MMP15 ITGBL1 SEZ6L WSCD2 NUP50 RPSA NSG1 CRTAC1 UNC5B CTPS1 BOC MAML2 HPCA PPM1F TPST1 H4C6 OBSCN SKIDA1 RNF144A ASPHD1 ZEB1 RUNDC3A TMSB15A PNPLA4 ALDH1A3 KCNC1 RALYL CDCA7L SMOC1 CALD1 ARL4C KIFC2 SH3GL2 CDK9 BTG3 SMAP2 MYO10 HNRNPA1 PPP1R12B YWHAE WBP2 ISL1 ASTN2 CSPG5 CDK2AP1 BMP8B RAB3A MCC CSNK1E H2BC9 CELF3 TMEM123 BTG2 RLF EBF1 FZD7 RPL26 RPS27 RPL6 MYT1 PDE1C MAP7D3 PADI6 SERPINE2 RPL10A PLCH1 UBE2T CACNA1C PRCD SEZ6 LRRN2 VSTM2A NDP MYT1L ELOB ATP6V1H LMO4 FAT4 IFI6 MTMR1 DSCAML1 RPS5 LHX2 NEURL1 MAP2 VAV2 RPL18A CELF5 DSTYK EOMES ZFP36L1 APBA2 TXNDC17 RPL17 CDKAL1 NME3 PRAME PAX6 XIRP1 COX7B DNM1 NPTX2 CALCB DISP3 SOX4 C8orf88 AKIRIN1 NFIX GFPT2 FLYWCH1 TRAF2 POU6F2 MYBPH NDST3 LGR6 FABP7 SLC31A2 SPATA20 KCNH7 CLIC4 OXCT2 ELAVL2 FN3K TSPAN6 NRGN BLCAP SPATS2L TENT5A TUBB2A PABPC4 BLK ZFP69 CDKN2C CPT1A PDIA2 ZPBP2 PLEKHA6 RTL8C RIMS3 LRRN1 PRRG3 ZNF536 TPBGL RNF182 SALL3 SSR4 HDAC10 KCTD10 BARHL1 LEMD1 TAMALIN GLE1 MGP FARS2 MMD2 B4GALT5 GABARAP TPD52 PTGES2 PABPC1 HEYL ACTC1 SLC7A3 NIBAN2 RELL2 LHFPL2 EPHA8 TMT1A IGFBP5 CGN NID2 IGSF21 SLC24A4 PRPF39 MYLIP FAM181B RPL22 MBLAC1 EHD1 KDM5B CA4 AOPEP MORN3 PTCH2 CRTAP H3C6 GCNT2 GJA9 TMCO2 RBBP5 CIPC PDIA5 ANKRD65 SERP1 ARHGAP39 SEMA6B DNAJB11 CNR1 DLGAP1 RASSF2 DIO2 SEMA3D CDH18 TRIM9 MMP11 PPFIA3 RGMB NTN1 ABTB3 CLEC14A TOM1L1 CCND2 NMB CACNA1B CCDC88C ZBED6 FMOD SPSB4 RPL35A GCK ARRB1 CRAT CAP1 CITED4 WLS KISS1 NOVA2 PLPPR4 MDM4 NDUFA1 CDK20 TMEM184B MID1IP1 PDE4DIP KCNB2 KCNG1 TPPP3 CADPS OTX2 EXPH5 CERS6 SEMA3A ENOX1 CA10 THRA PFN1 HMGB3 L3MBTL4 PPIE BTNL3 TSPAN33 AHDC1 SOX13 HHIP MAP3K13 POLE2 TMEM63C
Column: 41418_2025_1488_MOESM3_ESM.xlsx-DEGs_FDR_0_05_FC1-ID

Genes (729): B4GALT1 RXRG ITGA3 SORT1 FMN1 INSRR SMAD7 FGFR3 CDH11 DUSP5 EML6 ARMC7 SH3BP4 SOX8 CHST3 LMNA CAPRIN2 NT5M GSE1 SNAI2 CADM3 OLFML3 DENND2A SHISA9 TNNI1 PDGFD KCNK12 TIGD3 PLS3 MYBL2 FCRL4 PDK4 NUAK1 SAG ASMT DNASE2 JADE2 MBOAT1 GRAMD1C KCNC3 C1QA NES SMARCA2 TRPM1 GPM6A TBC1D23 CCNYL1 AMPD3 LRATD2 ABCC8 EPHA7 ROBO2 TUBB3 CPQ ZMAT4 PSTPIP1 ZNF536 FLRT3 SPSB4 ANK1 KCNH6 ST8SIA2 CASTOR2 KANK2 SLC16A2 FZD5 NEDD9 GAS1 DNAJC22 PITPNC1 SDK2 STAP1 SYT6 GFOD1 FURIN RBM20 SLC6A11 COBLL1 BAMBI NEUROD4 ENC1 SLC44A1 SLC30A3 PTPN3 MID1 MICALL1 SEL1L3 FLRT2 MYBPHL FRMD6 HAMP USP46 SCN5A MAP3K12 PGA5 EVX2 UNC119 CD44 DRD2 SMAD6 ARHGAP28 EPHB2 ARR3 NR2E3 INKA1 RPGRIP1 DOK6 TCIRG1 MSTN DOC2B CNIH3 RTBDN PLEKHH1 DLEU7 CPEB1 NKX2-4 ERFE SOCS3 DOCK8 ARHGDIG MFAP2 CCDC74B DSCAML1 KCNAB1 LRTM1 GK5 PHLPP2 PARP10 KIF1A SYTL3 PYY LIN7A ZFP36L1 RAPSN ZBTB42 KLHL25 PDGFRB STIM2 IQCK FXYD3 KIAA1755 EFCAB10 SMAP1 BTBD8 PLAAT3 RRAS2 GPR155 BAALC C7orf33 FSTL1 HSPA2 MAP3K8 TLE2 FKBP1B PXN SEMA3G MEI1 ANKRD12 PAOX IFI16 TMEM243 GREM2 GNAT2 GNG2 TAS1R1 SAMD11 ST3GAL1 MSC LAMA1 P4HA2 GRIK3 PPP1R16B FZD1 ANXA11 LIPG ACOT11 KIF26A IL12A COLGALT2 SCARF2 GRIK1 SMAD9 KAZALD1 TAGLN3 GSN PDE6C ABCA4 RGS6 GNGT1 TLE1 HS3ST4 CRIP2 SAMSN1 LRRC23 TRIB1 IRX6 ESAM BLVRB RASGRF2 NNAT ZBTB16 ACVR1 DDR1 IFT88 MYORG PPP1R36 B4GALNT4 DBI FAM174B NCAM1 LEMD1 CEND1 KCNJ11 DPYSL5 PAPPA2 SHB KCNV2 ZFYVE19 FSD1L IGLL5 REPS2 PARD6A CDON RS1 MAN1A1 C6orf141 WNT10A XKR7 EFR3B LHFPL3 KIF19 SLC25A29 MRAS IFI44L BMAL1 HIP1 AFF2 SH3TC1 SLC22A4 CDK5R2 LAD1 EPHA4 TIMP3 PRR15 RUNX2 PROSER2 PKIB KCNS2 IGFBPL1 SLC60A1 PTX3 SKIL CNN3 ESX1 MAP7D2 DALRD3 RASL11B SHISAL2B RASL10A VAPA CKM ABCC6 SNTG1 FYRD1 HSD17B2 ST6GALNAC5 ADCYAP1R1 CLDN5 TRIL CDH26 CDH2 EMP2 ELAVL2 CCDC141 SOX5 EPHB4 TMEM132D RYR3 CCPG1 PRCD TNNT2 ARHGAP45 SEMA4B FOSL2 CA7 IQCE S1PR1 GCLM SEC14L2 MCAM TOGARAM2 AIPL1 MFGE8 TTC39C RORB HCK TGFB1 PROS1 ADGRB2 UBE2L6 EDIL3 FAM43A SEMA5B NPNT OSGIN1 SOX11 MARCHF1 LGALS3BP ABCA1 ALPK2 PTGER3 TMC6 CLMN MTMR7 SPHK1 PCGF1 CNTN4 WNT5A SV2B LAYN RNF144B AGO4 IGSF22 SLC24A4 ITPR3 FILIP1 ID3 FBXL2 SH2D2A INAVA TLL2 NNMT REEP1 CALCB KLHL29 CYB561 THSD4 ATP2A3 FAM13C LBX2 SPON1 MAP2K3 SNORC NXPH1 GATA2 CFAP221 DAPL1 ETNK2 C14orf132 GPR156 CUX2 ARHGAP26 NOG TNNT1 NLGN4X ADGRB3 ATP2B4 PLPP4 ITGA8 CABP5 LGALS3 ARSF RP1L1 GRIP1 SKIDA1 JDP2 NECAB1 ETV4 ELFN1 HMOX1 FGFR2 LURAP1L ACKR1 FAAH NR2F1 TMBIM1 OCA2 CHD5 TSPAN8 ICA1 KCNJ2 MYADML2 TNC LRP4 VMAC PARM1 FGF2 FZD4 FZD7 MBOAT2 LRRC4 P3H2 SNTG2 CABLES1 MYO18B TDRD9 DNAH10 ADRA2C KHDRBS2 CNTNAP5 GRAMD1B RAB41 YPEL3 CLTB FLNC TBX2 N4BP3 UPB1 KAT7 ZDHHC23 SLF2 BACH2 WDR31 HEPACAM AGL TMIGD2 PRKG2 H1-6 LRRC1 TTC21A GRM4 GLI1 RGL1 DNAH7 LOXL4 CFAP53 PCDHAC2 MFAP4 NFKBIA DCX PKNOX2 PDLIM4 GAD1 CAPS SLC29A4 IDH2 RNF182 CORO2A MAP3K5 CALHM2 KCTD15 FLT1 KIF7 RBP4 SLC24A2 TSPAN18 KLHDC2 CABP7 GUCA1A UNC5B PLPPR4 ADAMTS8 MDFIC LMO1 NEUROG1 RAB31 B3GAT2 TMEM87B ADCY1 MMD2 KIRREL1 ID1 LHX4 RGS3 MYO7A ID2 KIFC3 C1QL3 NCOR2 HABP4 MXRA5 SKI PLPP3 XRCC4 PGAM2 LENG9 TLX2 ZNF503 ACE ELAVL3 SESTD1 ARHGEF3 PPP1R18 ADAMTS14 NFASC CPLX2 GBP1 ROBO4 GPR176 DNAJC1 PCP2 CAMK2B TYRO3 RTL5 MAP7 SPSB1 MYBL1 PDC GAB3 IL1RAPL2 CES4A ASCL1 PRKCD SERPINE2 ARSI IL11RA HES1 CAMK1D MTCL1 GUCA1C ZNF556 TPH1 PGF B3GALT2 HK1 LRRC43 GRIA2 ADGRL1 C3orf70 XG LDB3 WIPI1 VEGFD CIB1 MYO6 NAV1 CSPG4 PLXNB1 XYLT1 BCO1 KLHL32 KCND3 KLHDC9 ZIC2 TMEM130 DUSP9 EPHA2 JUNB FSIP1 PFKFB3 NAB2 EBF3 SPAG6 DYNC1I1 TAL2 AMOTL2 MEX3B LTK INHBB GALR1 GPRC5B SPINT1 HECA COLEC12 PRRX2 FUT9 ITGA5 SYNPR THRB FITM1 SEPTIN4 CDKN2A IER5L CLDN19 BMPR1A GCNT4 CRISPLD1 B3GNT9 VCAN ASTN1 CACNA2D3 AHNAK CASQ1 KIAA2012 EEF1A2 NAV2 SBK1 AEBP1 ZCCHC24 MYCN GSG1 PYCARD PRPH CCDC15 KCNA4 TCF24 SYN3 RYR2 GRK5 VAV2 PLXNA4 PITPNM1 WWC2 CNN2 KITLG PHOSPHO1 CCDC74A LAMP5 KLF1 CRABP2 CD24 ARHGEF10L GHRHR SIX2 LIMCH1 RGS8 KCNH1 UTS2R CADPS PRICKLE2 GPC2 TUB PATJ COL9A1 LMO3 VAT1L OBSL1 PRKD1 ATOH7 CCM2L STK31 CSRNP1 ABTB1 SCGN ZNF491 RXRA PIK3C2B PDIA2 FOXI1 HSPA12A TNFRSF11A PPP1R17 SRL NEK5 TMEM37 CRHR1 ELOVL1 TM6SF1 CNKSR3 SHISAL1 FAT2 FGFBP3 NAGS IKZF1 ID4 GRK3 BLACAT1 CIBAR2 SLC1A7 MYLK FRMPD2 SLA CA10 GPRC5A RASA4 PKIA MUSK B3GNT5 NRTN LTBP1 MICAL2 AKAP19 TAC4 SYNDIG1L BTBD3 ARRDC2 GIPR PDLIM5 HES6 HUNK SEMA3C NDRG2 SMPD3 HEY1 PLXND1 ELAPOR1 DCBLD1 RAB3B PLAC1 INSM2 RAB15 DENND1A TENM2 NCKAP5 BMP7 ECEL1 GABRR3 IL21R RBP1 PITX3 TSPAN9 FBN2 RIMS4 CRYL1 ATOH8 PLCB2 FOXO6 INSR TRMT9B FGF14 SCT RIPOR1 RHOBTB2 CHRND DAPK2 ROBO3 DUSP10 EFNA1 GULP1 APBA1 PDE6A SRGAP3 CGNL1 VXN OPRD1 SCN3B DENND3 KCNC4 CHSY3 SLC7A7 LHX2 IRAK4 STAT6 DUSP2 PHYHIP MAF PLEKHA7 IRAG1 SLC37A2
Column: 41418_2025_1488_MOESM4_ESM.xlsx-CHLA-01-MED_BMP_vs_Ctrl-gene_name; 41418_2025_1488_MOESM4_ESM.xlsx-MB002_BMP_vs_Ctrl-gene_name

Genes (45): ID3 SPSB1 GRIK3 H3C14 SV2B IL11RA PKM ID2 ATOH8 CHST2 PKIB ID1 CHRNA3 KIF26A C14orf132 ACTC1 SAMD11 NNAT DRGX GSE1 FGFR2 UNCX BMP7 GAS7 PBLD GPRIN3 PGF DRAXIN ACSF2 LHX2 PLPP4 GJD2 DRD1 TLX2 COL16A1 ROBO3 KREMEN1 LIMCH1 KCND3 NCAM1 PRPH HK1 FAM43A CXXC4 HOXA13
Column: 41418_2025_1488_MOESM4_ESM.xlsx-CHLA-01R-MED_LDN_vs_Ctrl-gene_name

Genes (28): CADPS TSPAN9 KCNC4 DOK6 MAF DSCAML1 FZD7 ZNF536 SOX11 SLC37A2 NAB2 PPP1R18 SHB DAPK2 KIF26A VAT1L PLCB2 UNC119 CRIP2 UNC5B CDH11 LHX2 ATP2B4 SERPINE2 PDIA2 ST8SIA2 RNF182 ELAVL2
Column: 41418_2025_1488_MOESM4_ESM.xlsx-Common_DEGs_All_Cell_lines_Insi-GeneID

Paper: PMC12501261
